Gene lists read by software from the paper's tables and supplementary files (Rummagene). Names were converted to human gene symbols, whatever the organism studied; row order is not kept.

Genes (24): ADSL, ADSS2, AXL, BRCA1, BRCA2, EXO1, FN1, GART, GMPS, IMPDH1, MLH1, MSH6, PAICS, PFAS, PMS2, PPAT, PRPS1, RAD18, RAD51, REV1, SNAI1, SNAI2, TWIST1, ZEB1
Column: cd-22-0111_supplementary_figures_and_tables_suppsm1.docx-0-Genes
Caption: Click here for additional data file

Genes (27): AKT1, AKT2, AKT3, AXL, BCL2L11, BRCA1, CD274, EGFR, ERBB2, ERBB3, FGFR1, GART, GAS6, GMPS, IMPDH1, MAPK1, MAPK3, MET, MLH1, MSH2, MYC, PAICS, PCNA, PPAT, RAD18, RAD51, TYMS
Column: cd-22-0111_supplementary_figures_and_tables_suppsm1.docx-1-Target_Protein
Caption: Click here for additional data file

Paper: PMC9627128
